Source: Rummagene, which extracts columns of genes from supplementary tables. Genes are given as human symbols even where the study used another organism, and not in the table's order.

Genes (20): ACAD11, AEN, ALDH4A1, CDKN1A, DDB2, EDA2R, ESR1, FAS, FDXR, GADD45A, GADD45B, MDM2, PANK1, PHLDA3, PTCHD4, RGCC, RPS27L, SPATA18, TRIM22, ZMAT3
Column: fgene-13-1057302.nxml--Induce
Caption: genes for score were detectable in all datasets. Please check these gene symbols in **Table 1**  TP53-induced and repressed genes symbolsCCNB1PLK1EEDCDK1EZH2CCNB2E2F3MYBL2FOXM1E2F2—

Genes (10): CCNB1, CCNB2, CDK1, E2F2, E2F3, EED, EZH2, FOXM1, MYBL2, PLK1
Column: fgene-13-1057302.nxml--Repress
Caption: genes for score were detectable in all datasets. Please check these gene symbols in **Table 1**  TP53-induced and repressed genes symbolsCCNB1PLK1EEDCDK1EZH2CCNB2E2F3MYBL2FOXM1E2F2—

Paper: PMC9780475
